Paper: PMC13800507
Source: Rummagene, which extracts columns of genes from supplementary tables. Genes are given as human symbols even where the study used another organism, and not in the table's order.

Column: v1.xml-Table_3-Cluster_ID
Genes (5): C6, C4A, C3, C2, C5
